Paper: PMC10817853
Gene lists read by software from the paper's tables and supplementary files (Rummagene). Names were converted to human gene symbols, whatever the organism studied; row order is not kept.

Column: 432_2023_5512_MOESM16_ESM.xlsx-Sheet_1-probe
Genes (383): RDH8 SIGLEC11 NOTUM ARSI HAS2 SYT7 SCG5 MMP1 MORC1 ALDH8A1 ABCA3 MGAT3 LAMC2 FN1 MTNR1A MICAL2 TRIM48 SYT2 ADAMTS15 SLC16A2 LGALS4 NOBOX CLMP ADH1C UGT2B28 DCT NR5A1 SERPINA1 HAS1 VGLL3 CSMD3 GLS2 CSF3 COL9A1 FOLR3 SEMA3C SYT16 CLGN ALPI MPPED1 BCAR3 NEUROD2 HEPACAM SLC38A5 STXBP5L STAC2 EPS8L3 FTCD HIF3A NT5E COCH IL1A MYB PCP4 GSTA3 FOXA1 CAV1 DCBLD1 FAM153A SLC6A11 HTN3 TAC3 CCDC60 MAP7D2 OLR1 DPEP3 PAX1 PMEPA1 SLITRK1 MDGA2 MUC6 SERPINE1 CHRNA9 MMP10 CBLN2 ZFR2 BEND4 ADAMTS6 ANXA13 ADCY8 SERPINI2 FGF19 INSM1 MRAP2 FEZF2 RPRML HSPB3 PLAU IL1B FGF20 SCGB2A2 WDR49 KCNB2 CDH2 PAEP OSM NOX5 CCK BATF2 EVA1A MGAM TEX15 TMEM52B THBS1 ANTXR2 KANK4 XIRP1 EPHA6 MYOC WNT7A GTSF1 SLC22A1 OTOR UMODL1 NOL4 SLC9A2 INPP4B TDO2 SEMA3A GCGR IFNK AMIGO2 FRRS1L PSG5 GABRA5 CCKBR GAGE1 MYO3A MUCL1 KRTAP2-3 RGS20 ADRA2B KCNH6 CYP2F1 IRS4 CASQ2 ACTN1 MT1E BEX1 PCDH10 MT3 MAGEB4 TCP11 CSF2 MFAP5 CLDN3 ISM2 FAM3B TH KLK3 IL13RA2 ZNF474 DLGAP1 MMP3 TSPAN2 FPR2 TAF7L COLGALT2 PCK1 HLF FLRT2 GPC3 CCBE1 MYL4 FXYD2 PSG6 HCN4 PLA2G2A FGL1 DMRTA2 TLL1 FLRT3 CYP26A1 PTX3 SERPINI1 XKR4 CEL CCL7 PPP1R27 DPYSL5 TGFBI APCDD1L PYDC1 KLHDC8A WNK2 DMRT1 SOX8 MOS MRGPRX3 SRPX NOS2 IMPG2 PDPN ZNF541 SLC5A7 PAH SH2D5 PSG9 CELF4 TIMP3 ANKRD1 MUC7 CXCL11 CPLX2 MUC13 NMUR2 ACTC1 MT2A PLAC8 HTR7 DISP2 CALCA SNX31 AJAP1 FRMD1 ARL14 CTSE TMEM178B CHRNA2 SORCS2 PROK2 BCAN SUSD2 KEL PROC RORB COL5A1 FIBCD1 AIRE CXCL2 LRRN4 UGT1A8 FAM178B ZPBP2 CXCL3 SLC22A2 PRSS23 SLITRK6 MMP13 OR7A5 LIX1 IL6 GBP5 TNFAIP6 F3 TFPI2 CNTN2 LIM2 LGALS1 DNMT3L LHX1 DLK1 KRT20 TMEM235 ZG16B C8G EREG ALDH1A1 P2RX3 MAEL SCGB1D2 DSCAM ROS1 C20orf141 HS3ST5 SLC22A3 MSMB CLC FOXC2 CNGB1 WIF1 NKX2-3 KLHL4 FXYD5 SLC22A11 GPR149 SSX3 ZBTB8B DDC KRT40 LAMA3 DCAF4L2 FAP SCGB3A1 KCNQ2 TMEM92 PAGE5 ATP4A ITGA3 TENM3 OCA2 GPR68 NLRP3 L1CAM ENPP6 NTS STAG3 CSPG4 TRIML2 MYBPH JPH2 FOXN4 SYCP2 LGALS14 SERPINA9 C1QTNF6 GABRG3 IL24 BASP1 BTNL9 CXCL8 GP2 PNLIPRP3 STOX1 PSG4 SPOCD1 CLDN10 CRABP1 CST6 PLEK2 LRRC38 FGF17 SCGB2A1 MME UPB1 PADI4 CXCR1 CGA ZMAT4 NPPC PASD1 SLCO4C1 CALHM1 DHRS2 MYH3 LCN12 FGFBP2 VEGFC IGFL2 PTPRT TGM2 B3GALT5 SHISA8 TEX29 RFX4 PRRG3 IL11 ITGA5 CAMK2N1 PPP1R1B GBX1 HAO1 ANGPTL7 CYP27B1 RXFP1 NCAN INHBA SH3GL2 NTNG1 SPOCK1 TFAP2D DDX25 NPTX1 ATP13A5 FRMD5 SALL3 SCG3 UPK1B AXL HMX2 COL19A1 P2RX2 INA SEC14L2 LBP CXCL10 KRT81 SPIB SFTA2 KRT36 PENK DLEC1 ELFN2

Column: 432_2023_5512_MOESM17_ESM.xlsx-Sheet1-gene
Genes (846): TMEM51 OAZ2 CD52 SGPL1 ABRACL NR4A2 SLC1A3 LSP1 RNF144B CMKLR1 NFKBIZ MYO1F ALOX5AP GPX4 HK2 CFLAR FNBP1 CD83 HPSE SPPL2A BLVRB AP1S2 IRAK3 UQCR11 DBNL PAPSS2 GPR84 KDM6B CREM SPG21 HCK FYB1 IDO1 HNMT FBP1 CREBL2 ETV3 GNG5 PLEKHB2 ADGRE5 NR4A3 DUSP6 CYB5R4 CD53 LIMS1 RASGEF1B RAPGEF1 KCNN4 SH3BP2 TRAF1 HK3 LAPTM5 MARCO CLIC1 ELL2 UCP2 CTSS RHBDF2 SMAP2 MAFB RIPK2 SIGLEC1 B2M AKIRIN2 HSD3B7 IGFLR1 CYSTM1 RHEB SLAMF8 ATP6AP1 NAGK F13A1 RAB31 DOCK10 ARPC5 PFN1 GPR65 DAB2 TAMALIN STAB1 NFKB1 GALM ACP2 SLC43A3 RAC1 CD68 TNFSF14 SLC25A19 DUSP1 MNDA ATP6V1C1 MMP9 TLN1 TAOK3 CST3 RUNX1 ATP6V0B FCGR2B LAIR1 AP1B1 TMEM176B PLEK NOP10 KCTD12 OGFRL1 ABCA1 PTPN6 BIRC3 TNFAIP2 CEBPB CAPG IL10RA S100A4 DUSP3 MGAT4A FGR RHOG HSPA1A ADAM8 CORO1A SHTN1 CSF3R ITGB7 ADAP2 PTPN1 VAMP5 MITF GCH1 NCEH1 CCDC88A FPR3 PRMT9 QKI GLRX NPC2 SELENOP CCL20 ATP6V1F CCL4 VASP RENBP MMP12 IDH1 SFT2D1 PDE4DIP CIITA OSCAR NICOL1 CFP SCPEP1 DOCK8 C2 LCP1 PLSCR1 SIGLEC9 BACH1 SLC11A1 IL13RA1 KCNMA1 NR1H3 GRINA SH3BGRL GPNMB ETV6 THBD PLAUR RAB5C EFHD2 CXCL9 MACROH2A1 PLD3 CELF2 SERPINB9 MPEG1 ARL5B FNIP2 CD84 RAB20 SMCO4 TET2 LILRB2 GSTO1 MAP3K2 QSOX1 CSF2RA CTSH ATP2B1 HPGD VSIR TREM2 ALCAM C1orf162 SLC16A10 LILRA1 ARPC2 IRF8 GBA1 AHR IL17RA DUSP2 CCRL2 CD33 CD44 SLC49A3 CHST11 SGK1 FOSL2 HBEGF C1QA APOC1 PFKFB3 PHACTR1 XBP1 G0S2 ARHGAP30 OLR1 RAB8B MALT1 NDUFB2 FERMT3 TSPO GK EDEM1 IL1B FGD2 ACTR3 CYRIB PLXNC1 ALDH2 ARPC1B BCAT1 IL1R2 BAZ1A CYP27A1 CLEC7A MS4A7 RGS19 TPM3 GNA13 CHIT1 AQP9 HLA-DRB1 EPSTI1 CEBPA IL6 CRIP1 NLRP3 SDC2 RASSF2 TFPT HMOX1 MYL12A PPIF TNFRSF1B HEXA ATG3 VPS29 TMIGD3 PRDM1 LRRFIP1 NINJ1 CD209 BCL2A1 PLEKHO1 SQOR THEMIS2 SOAT1 SLC15A3 VOPP1 CAPZA1 AIF1 PPP1R15B FCGR3A SPI1 S100B STAT1 OTULINL SAMSN1 S100A12 MAP3K8 CD300C FCGR2A LHFPL2 SLC38A6 RNASE2 APOE RAB8A GPSM3 SLC7A8 GPX1 LGMN CTSA AREG BMP2K SMIM30 PMAIP1 TMED5 LGALS2 TFRC CD86 RAB32 PSME2 CPM RNASET2 M6PR SERPINA1 MS4A6A AKR1A1 RNASE1 POMP STXBP2 ID2 SIGLEC7 SNX8 ASAH1 GLIPR2 COLGALT1 NAIP ARHGAP4 GAA LGALS9 CNDP2 IQGAP1 VAMP8 MAPKAPK3 APOBR RBM47 SH3BGRL3 SNN RGS2 CXCL2 CTSZ SNX3 ZEB2 ACTR2 LYZ TM4SF19 NANS HLA-DPA1 UQCC5 MMP19 STX4 YWHAH CD72 WAS PLTP FPR1 LY96 ARPC4 OSM PGD IL4I1 DAPK1 SELPLG ST3GAL5 EMILIN2 IL10RB MRC1 PREX1 FAM107B SDCBP ZFYVE16 BID IGSF6 BTG1 LPCAT2 MYO1G BAX CLEC4A NCF2 CALM3 CCR1 SIGLEC10 MFSD12 IER3 SLAMF7 NAAA FMNL2 LILRB4 GAL3ST4 LAMTOR4 MYD88 ZNF385A HAVCR2 SERPINB1 ZNF331 EIF1B CD63 ADPGK LILRB1 PTPRE KMO TYROBP PLA2G7 AKR1B1 SCARB2 SELENOT CREG1 TLR2 RNF130 ANPEP GNAI2 FCGR1A NUMB HLA-DMB SNX2 C9orf72 CD300E ATP5F1E FCN1 PEA15 SLCO2B1 GLA IL7R CXCL3 SERF2 CD4 PAK1 PTPRJ THBS1 ARPC3 SDC3 FUCA1 PCBP1 TM6SF1 CHMP1B RANBP2 ADA2 PPT1 ADGRE2 PTGS2 SLC8A1 GABARAP RNPEP RNF13 LYN APOBEC3A ARRB2 MCRIP2 KYNU NDUFA3 PRDX3 DMXL2 PAPSS1 MCL1 RB1 SIRPA SPP1 ARHGAP18 C19orf38 DBI ZNF267 CAP1 MT1G MCOLN1 LAMP2 TPMT PKIB DSE AP2S1 SECTM1 REL FMNL1 SATB1 LACTB IL1A MILR1 ITGAX MOB1A GNGT2 GPCPD1 CSF1R WTAP IFNGR1 RGCC BASP1 RNASE6 CD302 ARL8B SDS LPXN NAMPT RBPJ RHOA CDC42 CYTH4 EHD1 SLC40A1 ALOX5 HEXB SLC43A2 MATK ATP6AP2 LITAF NAGA ZYX BLVRA STAC3 NCKAP1L CLEC12A BEX4 MAP2K1 STX11 KLF6 NFIL3 HLA-DQA1 LYSET CIAO2A TGFB1 TNFSF12 GM2A EMP3 RGS10 CLEC4E SAMD9L FGD4 FGL2 SYNGR2 CHCHD10 NCF1 RGS18 VMA21 AOAH MTHFD2 FOLR2 FTH1 TREM1 LILRB3 SCAMP2 LILRA2 PLXDC2 H3-3A TNFAIP3 SDF2L1 SLC7A7 RNF19B CDC42SE1 FN1 PTGER4 SEMA4A LAMP1 MKNK1 MFSD1 ACOT9 LGALS3 STX7 OPN3 GRB2 KCNAB2 GPR183 INHBA TNFAIP8 PRKCB PLBD1 MPP1 PDE4A IL6R GCHFR VIM ISG15 ME2 PDE4B GLUL CSGALNACT2 PLEKHO2 CAPZB CTSD OSTF1 CAPZA2 AXL SLC25A24 CTSL BTK RP2 LCP2 LPL S100A11 IFI30 CXCL10 CD164 CCL8 HLA-DQB1 DRAM2 TNFSF13B S100A9 MCEMP1 UBE2E2 ARHGDIB IL10 CXCL16 HCLS1 IER5 EPB41L3 TGFBI HLA-DMA GPR35 SPCS3 CXCL8 TIMP1 CKLF PGK1 HIGD2A ARL6IP5 LAMTOR2 LY86 HCST SLC2A3 RASSF5 FTL IFNGR2 RNF149 ARL4C CCDC107 DRAM1 EREG ABL2 INSIG1 METRNL SAT1 PFDN5 PRR13 SLC31A2 CCL22 PLIN2 CD36 MYO9B RAPGEF2 GNAQ ACSL1 BNIP3L HLA-DRA ATP6V1B2 VMO1 SNX10 ADAMDEC1 CYFIP1 ATP13A3 LIPA CPEB4 NCF4 LACC1 GRN PSAP RASSF4 TMEM167A FNDC3B CMTM6 SOD2 RELT BCAP31 DOK3 CCL4L2 SLC31A1 ATP6V0E1 ABI3 VEGFA RASSF3 C3AR1 HSD17B11 C5AR1 PIK3AP1 TFEC TGOLN2 FCGRT JAML RASGRP3 CASP1 HLA-DPB1 OTOA P2RX4 PTAFR FCER1G PTGER2 MARCKS CYRIA NABP1 ATP6V1A CCL18 CLEC10A DOCK2 RILPL2 OTUD1 TYMP SUPT4H1 ITGB2 CYBA ATP6V0D1 SCIMP SH2B3 IGF2R SLC16A3 TPP1 TCIRG1 UBE2F CTSB LYSMD2 CD74 DAPP1 FDX1 MMP14 ACTB CD14 THAP2 DNASE2 TXNIP TRPV2 OAZ1 CLTC LAT2 FUOM NFAM1 GPRIN3 ACP5 MGAT1 IFIT2 GMFG MAP2K3 MYL6 EVI2A CPPED1 LST1 CHI3L1 CARD16 BRI3 CD300A CCL3 C1QC APLP2 HLA-DRB5 GNA15 TBXAS1 SLC39A8 CPVL MSR1 ATF5 RAP1A GPR132 CALHM6 COTL1 GUSB CCL3L3 PILRA CD37 TNF CAMK1 SDSL PTPRC GNS GPR137B CLEC5A UBASH3B DNAJB6 PYCARD PPP1R15A CD58 ZFAND5 NCOA4 NFKBIA PIM3 TNS3 TMBIM6 PDXK UBE2D1 BLOC1S1 TWF2 ANXA5 CORO1C TTYH3 BLOC1S2 C6orf62 GPR34 NFKBID RALA SPRED1 HLA-DOA CD48 ATOX1 PPP1R18 SELENOK ASGR1 TMSB4X LAP3 NAF1 SRGN SKAP2 LGALS1 TMSB10 NPL MS4A4A ABHD12 MANBA SAMHD1 SMPDL3A VSIG4 CALM2 TGIF1 RAB1A ACSL4 IL1RN NEK6 ITGAM LRRC25 EVI2B CD163 GNB4 CLN8 UNC93B1 TMEM176A GGA1 GLIPR1 HLA-DQA2 CD300LF PNRC1 IQGAP2 CNPY3 TLR4 CXCL1 HIF1A IFI6 ST8SIA4 NFKBIE CFL1 TIPE2 RGS1 GCA CSTB WIPF1 CD40 MXD1 C1orf54 DAZAP2 PARVG DOK2 TCN2 CYBB LTA4H ICAM1 CMTM7 MERTK ABHD2 HERPUD1 C1QB SYK TAGAP COXFA4L3 NFE2L2
